Gene lists read by software from the paper's tables and supplementary files (Rummagene). Names were converted to human gene symbols, whatever the organism studied; row order is not kept.

Genes (37): ANGPTL2, ARPP21, ATOH8, BCR, BMP2, BORCS7, COX4I1, CPEB3, CSMD3, CTTNBP2, DGCR2, FAM110B, FERMT1, GALNT13, GDAP1L1, GRIK2, HDAC4, KAT2A, KLRC3, KLRC4, MMD2, MN1, NFIB, NOG, PABPC5, PID1, POLR2F, RAB3IP, RPL13, SHD, SLC2A13, TAF1C, THRA, TOX, TPM1, TRIM8, WDR37
Column: 1476-4598-7-41.nxml--Gene_Symbol
Caption: To validate these findings, we studied the expression of **2**  Real-time RT-PCR study of 22 differentially expressed genesAKR1C3ATOH8BMP2C20ORF42CTTNBP2DCXGALNT13L1CAMNCAM1NOGOLIG2CCNB1CDK2CHI3L1EGFRGBP1IGFBP2IQGAP1PDPNPLATPOSTNRNF135

Genes (21): AKR1C3, ATOH8, BMP2, CCNB1, CDK2, CHI3L1, CTTNBP2, DCX, EGFR, GALNT13, GBP1, IGFBP2, IQGAP1, L1CAM, NCAM1, NOG, OLIG2, PDPN, PLAT, POSTN, RNF135
Column: 1476-4598-7-41.nxml--Gene_symbol

Genes (21): AKR1C3, ATOH8, BMP2, CCNB1, CDK2, CHI3L1, CTTNBP2, DCX, EGFR, FERMT1, GALNT13, GBP1, IGFBP2, IQGAP1, L1CAM, NCAM1, NOG, OLIG2, PDPN, PLAT, RNF135
Column: 1476-4598-7-41-S2.xls-Feuil1-Supplementary_Table_2_Complete_results_of_the_22_genes_studied_by_real-time_RT-PCR
Caption: To validate these findings, we studied the expression of **2**  Additional file 2Detailed results of the 22 genes studied by real-time RT-PCR in the independent sample set of 8 oligodendrogliomas with 1p19q codeletion and 8 gliomas with EGFR amplification  Click here for file

Paper: PMC2415112
